Paper: PMC8721006
Source: Rummagene, which extracts columns of genes from supplementary tables. Genes are given as human symbols even where the study used another organism, and not in the table's order.

Column: Table1.DOCX-0-Gene
Caption: Click here for additional data file
Genes (5): BID, BIRC5, CANX, GAPDH, NAMPT
